Paper: PMC12051922
Gene lists read by software from the paper's tables and supplementary files (Rummagene). Names were converted to human gene symbols, whatever the organism studied; row order is not kept.

Column: rcmb.2024-0256OC.nxml-Table_2-Cytokine
Genes (9): CCL2 CCR4 CXCL8 CXCR2 IL17RB IL17RC IL17RD IL17RE IL6
